Source: Rummagene, which extracts columns of genes from supplementary tables. Genes are given as human symbols even where the study used another organism, and not in the table's order.

Genes (9): SWAP70, A4GALT, TNXB, MIF, CTSF, PARK7, SERPINA1, MST1, RSPO3
Column: v1.xml-Table_1-Proteins

Genes (21): FH, POGLUT3, SEMA4A, GSTM4, AKR1A1, CCDC134, PGD, SNUPN, GSTM1, BTN3A3, GDI2, NTN4, CSK, ASIP, PDCD6, GSTM3, NAGLU, LAYN, CPNE1, TLR1, ANXA4
Column: v1.xml-Table_2-Proteins

Genes (16): GDI2, CSDC2, PTPN9, AKR1A1, PDCD6, CNTNAP1, SCAMP2, EXO1, PHF20, TLR1, RALY, ALG9, GSTM2, ANTXR1, POGLUT3, PEX14
Column: v1.xml-Table_2-Nearby_genes

Genes (8): GDI2, NSUN4, NTN4, NAGLU, CPNE1, AHRR, TLR1, SEMA4A
Column: v1.xml-Table_2-Putative_target_genes_by_TWASc

Genes (20): CPNE1, GSTM3, CCDC134, MST1, SERPINA1, GSTM4, FH, AKR1A1, CSK, SNUPN, MIF, ANXA4, CTSF, PDCD6, A4GALT, NAGLU, GSTM1, BTN3A3, GDI2, SEMA4A
Column: v1.xml-Table_3-Encoding_genes

Paper: PMC10079603
